Paper: PMC4589833
Source: Rummagene, which extracts columns of genes from supplementary tables. Genes are given as human symbols even where the study used another organism, and not in the table's order.

Column: main.nxml--Gene
Caption: in the heatmap (Fig. 3B). The list of protein names is also displayed in **Table 3**  List of the differentially expressed proteins which is only dysregulated in HCC with a single lesionSC/SNKRT8KRT18TNXBMTHFD1HADHBACAT1ACSL1HPACAA2SCP2LUMFABP1BDH1BHMTHKDC1LDHAPKMXRCC6ECHS1ECH1ATP5HLAMB1MAT1AXRCC5ETFAACLYMPOGPIVIL1ACADSBERP29SOD1C4BPADNAJB9ACAA1DCNTKTFTLEEF1GUQCRBTFRCGPD1PRDX4OGNCOX6B1NDUFV2PAHPGDATP5OUQCRFS1COX5BDHRS4GGT5SULT1A1CPDDDX39BH2AFYPTRFAPODATP5JG6PDBCKDHANDUFB10GLYATCOX5AMCM3HRSP12PBLDNARSLBRGALNT2PALM3EFEMP1HEBP1APOC3PGM2CFHR5LDHBSARSATP5ICKBNDUFA5NDUFS8DESMCM6SDPRACSM3CLTBLDHDB2MFHL1NDUFA2PLIN2NDUFA8TINAGL1FDPSHM13GPX1AX1PLOD3AGTTMEM2ABHD14BEFHD1MAGOHBHAAOCFL2NDUFS6NDUFA12AFPPCNATM9SF4NDUFS5NCBP1DPTGNMTATXN10C9orf64BROXNDUFS4SDSSEC23BTIMM8ANCSTNCYP3A7RPS15ITGA2BLPGAT1APOL1FKBP2CFHR1SERPINA5TIMM13TMOD1MYL9KDELR1ME2CERS2SLC16A3GLRXCOL6A6PLA2G12BLTBP2MYH715-SepTIMP1RCC2NDUFA7CLGNLPAEEF1A2COX20TSNFOLR2SCAMP3CHI3L1CHCHD4PKHD1L1CCDC88AFEN1SLC43A3CFHR3CSTF3PRKCDBPTMEM176BASPGSRMBCAP29RDH10PDLIM2ATP1B3C19orf52TMEM70IGF2BP2CRPKPNA2CMC2RARRES2OIT3FCN1STARD5TMEM14CP2RX4MINAMLF2C4BPBA15PTTG1IPMYO19RAB3DFBXO22C6orf211PRAF2SERINC1VIPAS39RYR1AP1G2HK2C2orf42PLTPPSIP1ARHGEF18ACYP2CLDN1SLC1A5CNRIP1NUBP2SORT1C18orf32YIPF4CGREF1PARLBPIS100A1RHAGPLEKHG3NSUN5SCAMP4COCHTRMT11YIPF3SYNGR1UCHL1MAPKAPK2PRG3BAK1TRAF6ETNPPLSRCSLC19A1PF4CLIC5NELFERPAP1SLC39A7ANKRD24CEP85LCASP3TYSND1TRMT5MINOS1CCDC153COG8SFT2D2FBXO10MKLN1TFIP11SULT1C2SLC39A1SLC46A1HSP90AB2PASNSUSP38GSK3ACCDC69RBP7STAP2CANT1THNSL2
Genes (255): RCC2 LPGAT1 CAVIN2 CLTB RDH10 COX20 SCP2 TRMT5 XRCC6 APOL1 PALM3 BHMT TMEM70 CLGN SRC UQCRFS1 UQCRB CFHR5 CCDC69 UCHL1 CNRIP1 KRT8 KPNA2 NDUFB10 G6PD HKDC1 DCPH1 MAGOHB NDUFA12 GNMT HK2 BAK1 BROX SDS MAT1A YIPF3 AP1G2 SLC46A1 PLIN2 CRP RIDA SORT1 COX6B1 FBXO10 TFIP11 TFRC PCNA HAAO PGM2 CSTF3 XRCC5 TIMM8A DNAJB9 SULT1A1 C4BPB NARS1 ETFA YIPF4 ACAA2 PTTG1IP SLC39A7 TRMT11 CHI3L1 SCAMP3 B2M NDUFA5 CMC2 NDUFS4 OGN GPX1 VIPAS39 CFHR1 HM13 DDX39B FBXO22 EFHD1 PRAF2 MPO FKBP2 TKT CLIC5 USP38 TINAGL1 RYR1 ACSM3 NCSTN COL6A6 RPS15 TIMP1 AFP RHAG AGT PSIP1 APOC3 RIOX2 DCN COG8 NDUFS8 PLTP PLA2G12B SRM PLEKHG3 BCKDHA SYNGR1 MTHFD1 RBP7 GSK3A ANKRD24 DRC12 CEP85L KDELR1 GALNT2 CGREF1 GPI THNSL2 IGF2BP2 ATP5ME ERP29 SLC39A1 CAVIN3 FCN1 ATP5PF CHCHD4 NDUFS6 NDUFA8 PARL SERINC1 MCM3 GGT5 CKB NCBP1 CERS2 APOD RAB3D NSUN5 C2orf42 DES SEC23B RARRES2 PKHD1L1 OIT3 PRG3 ACYP2 PBLD MYL9 ATP5PD MYO19 S100A1 CFL2 HEBP1 NUBP2 P2RX4 ACAA1 ETNPPL FOLR2 LDHA VIL1 LAMB1 PAH FEN1 ACADSB PRDX4 CYP3A7 LBR NDUFV2 LDHD FHL1 TMOD1 ATP5PO EFEMP1 BCAP29 HP TNXB TSPAN7 QNG1 MYH7 C4BPA STARD5 MLF2 EEF1G RPAP1 SOD1 MCM6 TMEM14C SLC1A5 ME2 CLDN1 FDPS ATP1B3 ITGA2B TIMM29 FABP1 TM9SF4 NDUFA7 GLYAT LTBP2 SLC43A3 PF4 MICOS10 BDH1 PGD PDLIM2 TRAF6 MAPKAPK2 ECH1 ASNS LUM DHRS4 C18orf32 KRT18 DPT CCDC88A SFT2D2 MACROH2A1 CPD NDUFS5 EEF1A2 PKM CFHR3 COX5B GLRX CANT1 FTL GPD1 ASPG CEMIP2 CAVIN1 ECHS1 ACLY TYSND1 ACAT1 MKLN1 SCAMP4 LDHB HADHB TMEM176B SULT1C2 COCH TSN CASP3 LPA NDUFA2 TIMM13 BPI SLC16A3 ARHGEF18 SERPINA5 SLC19A1 COX5A PLOD3 ABHD14B ACSL1 STAP2 NELFE ATXN10
